Paper: PMC7429896
Source: Rummagene, which extracts columns of genes from supplementary tables. Genes are given as human symbols even where the study used another organism, and not in the table's order.

Column: 13046_2020_Article_1642.nxml--Gene_symbol
Caption: According to the data of circRNA microarray from GEO database (GSE**1**)  The top 20 most significant circRNAs by differential expression analysis of GSE126094TADA2AFBLPGS1MTORZZEF1KIAA1199RPLP0GPRC5ACCNB1NHSHERC2P2C9orf3SIK3CASC4AHSA1CYP26B1RANGAP1WDFY3TKTPRKDC
Genes (19): AHSA1, AOPEP, CCNB1, CEMIP, CYP26B1, FBL, GOLM2, GPRC5A, MTOR, NHS, PGS1, PRKDC, RANGAP1, RPLP0, SIK3, TADA2A, TKT, WDFY3, ZZEF1
